Paper: PMC6342187
Source: Rummagene, which extracts columns of genes from supplementary tables. Genes are given as human symbols even where the study used another organism, and not in the table's order.

Column: ECE3-9-500-s001.xlsx-Table_S3-Unnamed_5
Caption: the Atlantic, and 32 were exclusively discriminatory in the West Atlantic (Supporting Information Table **S3**)  Click here for additional data file
Genes (12): ATXN3, BBOF1, CALM1, CBLB, CEP128, ERG, GRIA4, GTF2A1, SYNE1, TSHR, TTC3, VPS26C
